Source: Rummagene, which extracts columns of genes from supplementary tables. Genes are given as human symbols even where the study used another organism, and not in the table's order.

Genes (24): CCR3 CLC CLCA1 CPA3 CST1 CXCL8 DPP4 ELANE GATA2 HDC IFNG IL13 IL17A IL1B IL33 IL4 IL6 MPO POSTN PRSS33 SERPINB2 TNF TPSAB1 TSLP
Column: CLT2-15-e70060-s002.xlsx-1e-Unnamed_1

Genes (15): CHI3L1 CXCL8 FGF2 IL13 IL4 IL5 IL6 LCN2 MCAM MMP2 MMP9 MPO MUC5AC RNASE3 TIMP1
Column: CLT2-15-e70060-s002.xlsx-1h-Unnamed_1; CLT2-15-e70060-s001.pdf-1-Short

Genes (18): CCN2 COL1A1 COL3A1 FGF2 FN1 GDF15 GDNF MMP2 MMP9 MUC5AC MUC5B SMAD3 SNAI2 TGFB1 TIMP1 VEGFA VIM ZEB2
Column: CLT2-15-e70060-s002.xlsx-Fig_3a-Unnamed_1; CLT2-15-e70060-s002.xlsx-3b-Unnamed_1; CLT2-15-e70060-s002.xlsx-3c-Unnamed_1; CLT2-15-e70060-s002.xlsx-3g-Unnamed_1

Genes (23): CCR3 CLC CLCA1 CPA3 CST1 CXCL8 DPP4 ELANE GATA2 HDC IFNG IL13 IL17A IL1B IL33 IL4 IL6 MPO POSTN PRSS33 TNF TPSAB1 TSLP
Column: CLT2-15-e70060-s002.xlsx-3d-Unnamed_1; CLT2-15-e70060-s002.xlsx-3d-Unnamed_21

Genes (8): CCN2 COL1A1 FGF2 FN1 MMP9 SNAI2 VIM ZEB2
Column: CLT2-15-e70060-s002.xlsx-Fig_4b-Unnamed_1; CLT2-15-e70060-s002.xlsx-4d-Unnamed_1; CLT2-15-e70060-s002.xlsx-4h-Unnamed_1

Paper: PMC12162258
